Source: Rummagene, which extracts columns of genes from supplementary tables. Genes are given as human symbols even where the study used another organism, and not in the table's order.

Genes (13): ACTB, ATM, CDC25A, DLD, FAAH, GABBR1, MAP2, MAP4, MAPK10, NR3C2, NRCAM, SHISA5, SLC18A1
Column: 1745-6150-8-5.nxml--Gene_list
Caption: as query against the regulatory sequences identified in the study of Thurman et al. [**1**]  Regulatory regions for schizophrenia-related genes (as annotated by Genecards[2]) that have a full or partial match with the LTR of HERV-WGABBR1MAPK10DLDNRCAMNR3C2ATMSLC18A1FAAHCDC25AMAP4SHISA5MAP2ACTB

Paper: PMC3574838
